Paper: PMC9688693
Source: Rummagene, which extracts columns of genes from supplementary tables. Genes are given as human symbols even where the study used another organism, and not in the table's order.

Column: cancers-14-05584.nxml--Gene
Caption: Characteristics of selected histone chaperones and their significance in tumor biology are presented in **Table 1**  Phenotype and mechanism of selected histone chaperones in digestive cancerHCCCRCGCPDACEC
Genes (19): ASF1A CHAF1B CHAF1A MCM2 DAXX VPS72 NAP1L1 IPO4 ANP32E NPM1 HJURP SPTLC2 ASF1B SUPT16H ATRX SUPT6H RBBP4 SSRP1 TONSL
